Paper: PMC7603398
Source: Rummagene, which extracts columns of genes from supplementary tables. Genes are given as human symbols even where the study used another organism, and not in the table's order.

Column: 42003_2020_Article_1365.nxml--Gene
Caption: Fisher Scientific to generate cDNA. Real-time PCR was performed on an Applied Biosystems QuantStudio 1**2**  Primers for real-time PCRSYBRGAPDHKRT5KRT6COL1A1COL1A2ELNMMP1c-JUNITGA2MRTF-ATGFb1HAS3KGFTaqManGeneFLGACTA2FBN1
Genes (14): KRT5, FGF7, MMP1, GAPDH, MRTFA, HAS3, ACTA2, COL1A1, FBN1, ITGA2, FLG, ELN, KRT72, COL1A2
